Gene lists read by software from the paper's tables and supplementary files (Rummagene). Names were converted to human gene symbols, whatever the organism studied; row order is not kept.

Genes (1429): A2M, ABCC3, ABCD3, ABHD15, ABI3, ACADM, ACP3, ACSF2, ACSM5, ACTN4, ADA2, ADAM28, ADAM9, ADAMTS15, ADAP2, ADCY7, ADGRE1, ADGRE2, ADGRG5, ADORA3, ADPGK, ADPRH, ADPRS, ADRB2, AGMAT, AGTRAP, AHR, AIDA, AIF1, AJUBA, AK2, AKIRIN1, AKR1A1, AKR7A2, ALDH3A2, ALDH3B1, ALDH4A1, ALG14, ALOX5, ALOX5AP, ALPK1, AMFR, AMPD3, ANG, ANKRD22, ANO6, ANXA1, ANXA11, ANXA2, ANXA5, AOAH, AP1B1, APOBEC3C, APOBEC3D, APOBEC3F, APOBEC3G, APOBEC3H, APOBR, APOC1, APOC2, APOC4, APOL1, APOL3, APOL4, APOL6, AR, ARFIP1, ARHGAP15, ARHGAP25, ARHGAP27, ARHGAP30, ARHGAP4, ARHGAP45, ARHGAP6, ARHGAP9, ARHGDIB, ARHGEF10L, ARHGEF6, ARID1A, ARID5A, ARL11, ARL5A, ARL6IP5, ARPC1B, ARPC2, ARPC3, ARPC5, ARRB2, ASAH1, ASAP3, ASCL2, ASGR2, ATG4C, ATL3, ATP5PB, ATP6V0B, ATP6V0E1, ATP8B4, AXL, B2M, B3GNT5, B4GALT1, BACH1, BAG3, BATF, BATF3, BCL10, BCL2A1, BCL2L12, BHLHE41, BIN2, BLNK, BLVRB, BMP2K, BSDC1, BST1, BST2, BTF3L4, BTK, BTLA, BTN2A2, BTN3A2, C12orf75, C16orf54, C19orf38, C1QA, C1QB, C1QC, C1R, C1RL, C1S, C1orf162, C1orf174, C1orf226, C2, C3, C3AR1, C4A, C5AR1, C5AR2, CABP4, CACHD1, CACNA2D4, CALHM2, CALHM6, CAP1, CAPG, CAPN1, CAPNS1, CAPNS2, CAPZA1, CAPZB, CARD11, CARD16, CARD6, CARD8, CARD9, CASP1, CASP10, CASP4, CASP5, CASP6, CASP8, CASS4, CAST, CC2D1B, CCDC102A, CCDC146, CCDC69, CCDC88B, CCDC89, CCDC97, CCL2, CCL20, CCL22, CCL5, CCR1, CCR2, CCR3, CCR5, CCRL2, CD109, CD14, CD163, CD164, CD180, CD2, CD226, CD274, CD276, CD2AP, CD300A, CD300C, CD300LB, CD300LF, CD302, CD33, CD37, CD3D, CD3E, CD4, CD40, CD40LG, CD44, CD48, CD53, CD58, CD63, CD68, CD69, CD7, CD74, CD80, CD84, CD86, CD96, CD99, CDC42, CDCP1, CDK11B, CEACAM21, CEACAM4, CEBPA, CEBPB, CEBPE, CEBPG, CEPT1, CERS2, CFAP210, CFI, CGAS, CH25H, CHCHD7, CHI3L2, CIITA, CIMAP3, CISH, CKM, CLCC1, CLDN23, CLDN7, CLEC12A, CLEC17A, CLEC2B, CLEC4A, CLEC5A, CLEC7A, CLEC9A, CLIC1, CLIC2, CLIC4, CMPK1, CMTM6, CMTM7, CNN3, CNOT11, CNPY3, CNTF, COL4A6, COL8A2, COLEC12, COLGALT1, COQ8B, CORO1A, COTL1, CP, CPED1, CPT2, CPVL, CRB2, CREB3L2, CREBL2, CREG1, CRLF3, CROT, CRYBB1, CRYZ, CSDE1, CSF1, CSF1R, CSF2RA, CSF2RB, CSF3R, CSK, CSTA, CTBS, CTDSP1, CTNNA1, CTSA, CTSB, CTSC, CTSH, CTSS, CTSW, CTSZ, CTTNBP2NL, CX3CR1, CXCL10, CXCL16, CXCR2, CXCR3, CXCR6, CYB561A3, CYBA, CYBB, CYBRD1, CYFIP1, CYP19A1, CYP21A2, CYP2S1, CYRIB, CYSLTR1, CYTH4, CYTIP, CYTL1, CZIB, DAB2, DAP, DAPP1, DCANP1, DCLRE1B, DCTD, DDAH2, DDOST, DDR2, DDX20, DEF6, DENND1C, DENND2D, DENND3, DERL3, DHDDS, DHRS3, DHRS9, DIO1, DLEC1, DNAAF19, DNAAF4, DNAI4, DNAJC10, DNAJC16, DNAJC8, DNALI1, DNASE2, DNTTIP2, DOCK11, DOCK2, DOCK7, DOCK8, DOK1, DOK3, DPH3, DPYD, DR1, DRAM2, DRC7, DSC2, DSE, DTX3L, DUSP18, DUSP22, DYNLT4, EBI3, ECM2, EDNRA, EFCAB14, EFEMP1, EFNA4, EGF, EHBP1L1, EIF3I, ELF1, ELF4, ELK3, ELOA, EMB, EMILIN1, EMP1, ENG, ENO1, EPHX3, EPSTI1, ERBIN, ERCC1, ERF, ERMAP, ERP27, ESYT1, ETHE1, ETV6, EVA1C, EVI2B, EVI5, EXOSC10, F13A1, F2RL1, FAH, FAIM, FAM111A, FAM114A1, FAM177B, FAM181A, FAM20C, FAM3B, FAM76A, FAM78A, FARP1, FBLN5, FBP1, FBXO32, FCAR, FCER1G, FCGBP, FCGR1A, FCGR2A, FCGR2B, FCGR2C, FCGR3A, FCGRT, FERMT3, FES, FFAR4, FGD2, FGF20, FGFBP2, FGL2, FHL3, FHOD1, FKBP15, FLI1, FLII, FLNA, FLNC, FMNL1, FNBP1L, FOLR2, FOXJ3, FPGT, FPR1, FPR2, FPR3, FRMD3, FRRS1, FSTL1, FTL, FUCA1, FUCA2, FUOM, FUT4, FXYD5, FYB1, FYCO1, GAB3, GAL3ST4, GALM, GALNT1, GALNT15, GALNT2, GALNT4, GAPT, GARRE1, GBE1, GBGT1, GBP1, GBP2, GBP3, GBP4, GBP5, GCA, GCSAM, GDAP2, GEM, GFI1, GFPT2, GHRL, GIMAP1, GIMAP2, GIMAP4, GIMAP6, GIMAP8, GJA1, GLIPR1, GLIS3, GLMP, GLRX, GMFG, GNA15, GNAI2, GNAI3, GNB1, GNB4, GNG12, GNG5, GNGT2, GNL2, GPBP1L1, GPC4, GPN3, GPR132, GPR141, GPR160, GPR18, GPR183, GPR31, GPR34, GPR65, GPR82, GPR84, GPSM3, GPX1, GRB2, GRN, GSDMD, GSN, GSTM4, GTF2B, GYG1, GYPC, GZMA, GZMK, H2BC12, H6PD, HAAO, HACD4, HAMP, HAS2, HAT1, HAVCR2, HCK, HCLS1, HCST, HDAC1, HEATR5A, HEBP1, HECTD3, HERC5, HFE, HGF, HHEX, HIPK1, HIVEP3, HK2, HK3, HLA-A, HLA-B, HLA-C, HLA-DMA, HLA-DMB, HLA-DOA, HLA-DPA1, HLA-DPB1, HLA-DQA1, HLA-DQA2, HLA-DQB1, HLA-DQB2, HLA-DRA, HLA-DRB1, HLA-DRB5, HLA-E, HLA-F, HMGCL, HMGN2, HMOX1, HNRNPR, HOXA1, HP1BP3, HPD, HPGDS, HPS3, HPSE, HS2ST1, HS3ST1, HS6ST1, HSD3B7, ICAM1, ICMT, ICOS, ICOSLG, ID3, IER3, IFI16, IFI30, IFI44L, IFIH1, IFITM2, IFNGR1, IFNGR2, IFNLR1, IFT57, IGF1, IGFBP7, IGFLR1, IGSF6, IKZF1, IL10, IL10RA, IL10RB, IL12RB1, IL13RA1, IL15, IL15RA, IL16, IL17RA, IL18, IL18BP, IL1A, IL27, IL2RB, IL2RG, IL4I1, IL4R, IL6R, ILDR1, IMPA2, INKA1, INMT, INPP5B, INPP5D, INPPL1, IQGAP1, IRAG2, IRAK1, IRAK4, IRF1, IRF2, IRF3, IRF5, IRF8, ITGAL, ITGAM, ITGAX, ITGB1, ITGB2, ITGB3, ITGB4, ITGB5, ITGB7, ITK, ITPKB, ITPKC, ITPR2, ITPRIP, ITPRIPL2, JAK1, JAK2, JAK3, KANK2, KANSL1L, KCNE3, KCNJ5, KCNK13, KCNK6, KCNMB1, KCNQ1, KCTD12, KDELR1, KIAA0319L, KIAA2013, KIF16B, KIR2DL4, KLF6, KLHDC7B, KLHL21, KLHL6, KPNA6, KYNU, LACTB, LAIR1, LAMA4, LAMB2, LAMP1, LAMP3, LAMTOR5, LAP3, LAPTM4A, LAPTM5, LAT2, LAX1, LCP1, LCP2, LDHA, LEFTY2, LGALS3BP, LGALS9, LGALS9C, LGMN, LHFPL2, LHFPL6, LILRA1, LILRA2, LILRB1, LILRB2, LILRB3, LILRB4, LIMK2, LIPC, LIPG, LITAF, LMCD1, LMO2, LOXL3, LPAR5, LPAR6, LPCAT2, LPXN, LRAT, LRG1, LRMDA, LRP10, LRRC25, LRRC41, LRRC42, LRRC8C, LRRC8D, LRRCC1, LRRK1, LRRN4CL, LSM10, LSM14A, LSP1, LST1, LTBP1, LTBP2, LTBR, LTC4S, LTF, LY75, LY86, LY96, LYL1, LYN, LZIC, M1AP, M6PR, MAF, MAML3, MAN1C1, MAN2B1, MAP3K14, MAP3K7CL, MAP3K8, MAP4K1, MAP7D1, MAP7D3, MAPKAP1, MAPKAPK3, MATN2, MBD2, MBNL1, MCUB, MEGF8, MFN2, MFNG, MFSD1, MFSD6L, MGA, MGAT1, MGAT4A, MGST1, MGST2, MICB, MIER1, MIIP, MILR1, MIS18BP1, MITF, MKNK1, MLXIPL, MMEL1, MMP14, MMP7, MMRN1, MNDA, MOB1A, MOB3C, MORC1, MOV10, MPEG1, MR1, MRC2, MRPL20, MRPS15, MS4A14, MS4A4A, MS4A6A, MS4A7, MSLN, MSN, MSR1, MTF1, MTFR1L, MTHFR, MTOR, MUC1, MUL1, MVP, MX2, MYBPH, MYCBP, MYD88, MYH9, MYL12A, MYL6, MYO1A, MYO1F, MYO1G, MYO7A, MYOF, NABP1, NADK, NADK2, NAGA, NAIP, NCF1, NCF2, NCF4, NCK2, NCKAP1L, NCMAP, NECAP2, NEK11, NEK6, NEXN, NFAM1, NFATC1, NFATC2, NFE2L1, NFE2L2, NFIA, NFKB1, NFKB2, NFKBIB, NFYC, NIBAN1, NINJ1, NIPSNAP3A, NLRC4, NLRC5, NLRP1, NLRP3, NLRP4, NMI, NMNAT1, NOD1, NOTCH2, NPC2, NPL, NR1H2, NRAS, NRDC, NRROS, NUB1, NUCB1, NUDT3, NUMB, NUP62, OAS1, OAS2, OLFML2B, OLFML3, OLR1, OMA1, OSBPL9, OSCAR, OSMR, OST4, OSTF1, OTULINL, OXA1L, OXER1, P2RX4, P2RY10, P2RY12, P2RY13, P2RY6, P3H2, PABPC4, PADI1, PAFAH2, PALD1, PALLD, PAQR7, PARP14, PARP15, PARP9, PARVG, PBXIP1, PCED1B, PDCD1LG2, PDE6G, PDE8A, PDGFB, PDIA5, PDK3, PDPN, PEF1, PEPD, PFKFB3, PFN1, PGD, PGM5, PHACTR4, PHC2, PHEX, PHF11, PHF13, PHKB, PHKG1, PI16, PICALM, PIGK, PIGT, PIGV, PIK3AP1, PIK3CD, PIK3CG, PIK3R5, PIK3R6, PILRA, PKIG, PKN2, PLA2G15, PLA2G4A, PLAAT4, PLAC8, PLAG1, PLAU, PLAUR, PLB1, PLBD1, PLCB2, PLCE1, PLCG2, PLD4, PLEK, PLEKHA4, PLEKHF2, PLEKHG6, PLEKHO1, PLEKHO2, PLEKHS1, PLIN3, PLK3, PLOD1, PLOD2, PLPP3, PLS3, PLSCR1, PLTP, PLVAP, PLXDC2, PLXND1, PNRC2, POLD4, POMGNT1, POP4, POU2F2, PPCS, PPIE, PPM1M, PPP1CA, PPP1R3B, PPP1R42, PPP1R8, PPT1, PRAM1, PRDX6, PREX1, PRKCD, PRKD2, PRPF38A, PRPF38B, PRR15, PRR5L, PRSS23, PSD4, PSENEN, PSMA5, PSMB10, PSMB2, PSMB8, PSMB9, PSMC2, PSMC4, PSMD8, PTAFR, PTCRA, PTGER4, PTGS1, PTP4A2, PTPN18, PTPN2, PTPN21, PTPN22, PTPN6, PTPN7, PTPRC, PTPRF, PTTG1IP, PYCARD, PYGL, RAB11FIP1, RAB13, RAB27A, RAB29, RAB32, RAB38, RAB42, RAB8A, RAC2, RAP1A, RAP1B, RASAL3, RASGRP4, RASSF5, RASSF8, RB1, RBM47, RBMS1, RBMXL1, RCC2, RCSD1, RDH10, RDX, REEP4, RELB, RER1, RESF1, REST, REXO2, RFTN1, RGS10, RGS18, RGS19, RHBDF2, RHOA, RHOC, RHOG, RHOH, RHOQ, RHPN2, RILPL2, RIOX2, RIPK1, RIPK3, RIT1, RNASE2, RNASE3, RNASE4, RNASE6, RNASET2, RNF130, RNF135, RNF144B, RNF149, RNF19A, RNF19B, RNF213, RNPEP, RPA2, RPAP2, RPE65, RPF1, RPGRIP1, RPN2, RPS6KA1, RPS6KA4, RRAGC, RRAS, RREB1, RTP4, RUBCNL, RUNX1, RUNX2, RUNX3, S100A10, S100A11, S100A3, S100A4, S100A6, S100PBP, S100Z, S1PR3, SALL1, SAMD4A, SAMD9, SAMD9L, SAMSN1, SASH3, SAT1, SCAMP2, SCIMP, SCIN, SCN7A, SCP2, SCPEP1, SDF4, SDHB, SEC22B, SELENON, SELPLG, SERBP1, SERPINA1, SERPINA3, SERPINB1, SERPINB6, SERPINB8, SERPINB9, SERPINF2, SERPING1, SERTAD3, SF3A3, SFT2D2, SH2B3, SH2D1A, SH3BGRL3, SH3BP2, SH3GLB1, SH3KBP1, SH3PXD2B, SH3TC1, SHISAL2A, SHKBP1, SHMT1, SIGLEC10, SIGLEC11, SIGLEC14, SIGLEC16, SIGLEC5, SIGLEC7, SIGLEC8, SIGLEC9, SIPA1, SIPA1L2, SIRPB2, SIT1, SKAP2, SLA, SLAMF6, SLAMF8, SLC11A1, SLC15A3, SLC15A4, SLC16A3, SLC16A4, SLC16A5, SLC17A9, SLC1A5, SLC28A1, SLC29A3, SLC2A10, SLC2A5, SLC2A9, SLC30A7, SLC34A2, SLC35D1, SLC37A2, SLC39A1, SLC44A3, SLC4A2, SLC66A1, SLC66A3, SLC71A1, SLC7A7, SLC8B1, SLC9A9, SLCO2B1, SLFN12, SMARCA1, SMCO4, SNAP23, SNAPIN, SNIP1, SNRNP40, SNX2, SNX5, SNX7, SNX9, SOAT1, SOCS6, SOD2, SOWAHD, SP100, SP110, SP140, SP140L, SPAG1, SPATA6, SPATS2L, SPI1, SPINT1, SPMIP4, SPN, SPNS3, SPOCD1, SPP1, SPTLC3, SQOR, SRGN, SRPRA, SRPX2, SRRM1, SRSF4, SSU72, ST14, ST6GAL1, ST7L, ST8SIA4, STAB1, STAC3, STAT1, STAT3, STAT5A, STAT6, STEAP3, STING1, STK3, STK38, STK38L, STK40, STON1, STX11, STX12, STXBP2, STXBP3, SUCNR1, SULF1, SUSD3, SUSD6, SVBP, SWAP70, SYDE1, SYF2, SYK, SYNDIG1, SYNGR2, SYNM, SYTL3, SZRD1, SZT2, TAB2, TAF12, TAGAP, TAL1, TAS1R1, TASL, TBC1D1, TBC1D10C, TBC1D2B, TBX19, TBXAS1, TC2N, TCEANC2, TCF7, TCIM, TCIRG1, TCTN1, TDRD7, TEAD4, TEC, TENM4, TEP1, TFE3, TFEC, TGFB1, TGFB2, TGFBR1, TGFBR2, TGIF1, THEMIS2, THRAP3, TICAM2, TIFA, TIFAB, TIPE2, TLE4, TLN1, TLR1, TLR10, TLR2, TLR3, TLR4, TLR5, TLR6, TLR7, TLR8, TM6SF1, TMBIM1, TMBIM4, TMC8, TMCO4, TMED10, TMED5, TMEM106A, TMEM107, TMEM109, TMEM119, TMEM147, TMEM150B, TMEM154, TMEM156, TMEM167B, TMEM176A, TMEM176B, TMEM217, TMEM222, TMEM230, TMEM248, TMEM255B, TMEM43, TMEM50A, TMEM52B, TMEM59, TMEM69, TMEM71, TMEM86A, TMOD3, TMX1, TNC, TNFAIP3, TNFAIP8, TNFRSF11A, TNFRSF12A, TNFRSF1A, TNFRSF1B, TNFRSF8, TNFSF10, TNFSF12-TNFSF13, TNFSF13, TNFSF14, TNFSF8, TNIP1, TNNI2, TOR4A, TPM3, TPRG1, TPST1, TRAF3IP3, TRAM1, TRAM2, TRAPPC3, TREM1, TREM2, TREML1, TRIB1, TRIM22, TRIM34, TRIM38, TRIP6, TRNAU1AP, TRPM2, TRPV2, TSPO, TTC4, TTC7A, TTF2, TUBB6, TWF2, TXLNA, TXNDC12, TYMP, TYROBP, UBA2, UBA7, UBASH3A, UBD, UBIAD1, UCP2, UNC93B1, UPK3A, UPP1, URI1, UROD, USF2, USP1, UTP11, UTRN, VAMP3, VAMP5, VAMP8, VASP, VAV1, VCAM1, VCL, VENTX, VIM, VNN1, VNN2, VSIG4, VSIR, WAS, WASF2, WDFY4, WDR1, WDR49, WDR77, WDTC1, WIPF1, WLS, WNT5A, WWTR1, XCL2, YAP1, YTHDF2, ZBTB42, ZBTB7B, ZC3H12D, ZC3HAV1, ZDHHC12, ZDHHC18, ZFAND6, ZFHX3, ZFP36L1, ZFP36L2, ZMPSTE24, ZNF217, ZNF28, ZNF362, ZNF436, ZNF474, ZNF518B, ZNF600, ZNF644, ZNF691, ZNF816, ZNFX1, ZNHIT6, ZNRF2, ZZZ3
Column: Table1.XLSX-Sheet1-Supplementary_table1_DEGs_of_effector_T_cells_in_LGG
Caption: Click here for additional data file

Paper: PMC10213444
